Gene lists read by software from the paper's tables and supplementary files (Rummagene). Names were converted to human gene symbols, whatever the organism studied; row order is not kept.

Genes (112): ACE2, ADA, ADM, AGRP, AMBP, ANGPT1, ARTN, AXIN1, BOC, CA5A, CCL11, CCL17, CCL19, CCL20, CCL23, CCL25, CCL28, CCL3, CCL4, CD244, CD4, CD40, CD5, CD6, CD84, CD8A, CDCP1, CEACAM8, CST5, CTRC, CTSL, CX3CL1, CXCL1, CXCL10, CXCL11, CXCL5, CXCL6, CXCL8, CXCL9, DCN, DECR1, DNER, FABP2, GDNF, GLO1, HAO1, HAVCR1, HGF, IDUA, IKBKG, IL10, IL13, IL16, IL18, IL2, IL33, IL36R, IL4, IL5, IL6, IL7, ITGB1BP2, KITLG, LEP, LIF, LPL, LTA, MARCO, MERTK, MMP12, MMP7, NPPB, NRTN, OSM, PAPPA, PGF, PRELP, PRSS27, PRSS8, PTX3, REN, SERPINA12, SIRT2, SLAMF1, SLAMF7, SOD2, SORT1, SPON2, SRC, STAMBP, STK4, SULT1A1, TEK, TF, TGM2, THBS2, THPO, TNF, TNFRSF10A, TNFRSF11A, TNFRSF11B, TNFRSF13B, TNFRSF9, TNFSF10, TNFSF11, TNFSF12, TNFSF14, TSLP, VEGFA, VEGFD, VSIG2, XCL1
Column: Table1.xlsx-Table_S1-Unnamed_1; Table1.xlsx-Table_S2-Unnamed_1

Paper: PMC12279802
